Paper: PMC8763979 (part 1 of 2)
Source: Rummagene, which extracts columns of genes from supplementary tables. Genes are given as human symbols even where the study used another organism, and not in the table's order.

Column: Table_2.xlsx-cancer-NPY1R
Caption: exhibiting the opposite in the other group. In the heatmap ( Figure 1A and **Table S2**)  Click here for additional data file
Genes (9): KCNK3, FABP4, MYL9, ACOX2, HSPA6, ZNF236, CYP1A1, SEMA3C, FABP5

Column: Table_2.xlsx-cancer-PDZK1
Caption: exhibiting the opposite in the other group. In the heatmap ( Figure 1A and **Table S2**)  Click here for additional data file
Genes (9): CNP, RGS4, MN1, TMEM201, STMP1, LYPD3, CEACAM5, ITGA2, MSMO1

Column: Table_2.xlsx-cancer-ANXA3
Caption: exhibiting the opposite in the other group. In the heatmap ( Figure 1A and **Table S2**)  Click here for additional data file
Genes (9): NIBAN1, CCL2, AMPH, NCAM1, FAF2, TGM5, RRP9, LCA5L, CYP51A1

Column: Table_2.xlsx-cancer-GREB1
Caption: exhibiting the opposite in the other group. In the heatmap ( Figure 1A and **Table S2**)  Click here for additional data file
Genes (9): GPRC5A, WASHC4, IL33R, SIX5, TNFRSF12A, TNFRSF11B, FGA, WSCD2, GEMIN5

Column: Table_2.xlsx-cancer-HSPB8
Caption: exhibiting the opposite in the other group. In the heatmap ( Figure 1A and **Table S2**)  Click here for additional data file
Genes (9): SLC6A20, RHBDL1, PLEKHG2, SIAE, DUSP4, SERPINB2, FAM3B, DUSP2, ICAM1

Column: Table_2.xlsx-cancer-DLC1
Caption: exhibiting the opposite in the other group. In the heatmap ( Figure 1A and **Table S2**)  Click here for additional data file
Genes (9): CYP1B1, CDC45, TAGLN, ORC2, IDI1, RRP12, MAML2, ZNF746, RAP1A

Column: Table_2.xlsx-cancer-NRIP1
Caption: exhibiting the opposite in the other group. In the heatmap ( Figure 1A and **Table S2**)  Click here for additional data file
Genes (8): C8orf48, GRAMD1A, DHFR, TMEM8B, LDLR, UBIAD1, H2AC6, UPK2

Column: Table_2.xlsx-cancer-FHL2
Caption: exhibiting the opposite in the other group. In the heatmap ( Figure 1A and **Table S2**)  Click here for additional data file
Genes (9): DAB2, DDIT3, DDB2, MMP1, VEGFC, COQ8A, FBXO32, PIGO, TFRC

Column: Table_2.xlsx-cancer-EGR3
Caption: exhibiting the opposite in the other group. In the heatmap ( Figure 1A and **Table S2**)  Click here for additional data file
Genes (8): PKD1, PRR3, PSAT1, CEACAM6, ARHGEF10, MEST, KATNB1, BMAL1

Column: Table_2.xlsx-cancer-IFI44
Caption: exhibiting the opposite in the other group. In the heatmap ( Figure 1A and **Table S2**)  Click here for additional data file
Genes (9): GABBR2, PIERCE2, RFX1, ANGPTL4, CDK1, CEMIP, WIF1, KLF16, SMG6

Column: Table_2.xlsx-cancer-SLC6A14
Caption: exhibiting the opposite in the other group. In the heatmap ( Figure 1A and **Table S2**)  Click here for additional data file
Genes (9): TNNC2, ZNRD2, ITGA2, CSGALNACT1, PRCC, ACKR3, MYLK, FOXI1, SPRR1B

Column: Table_2.xlsx-cancer-RAB31
Caption: exhibiting the opposite in the other group. In the heatmap ( Figure 1A and **Table S2**)  Click here for additional data file
Genes (9): HSPA1A, IRGC, MOBP, CHRNA1, S100A6, P2RX5, TEAD1, ACE, PFKP

Column: Table_2.xlsx-cancer-IFI44L
Caption: exhibiting the opposite in the other group. In the heatmap ( Figure 1A and **Table S2**)  Click here for additional data file
Genes (9): RHOQ, NEK7, MCM6, UTS2R, HSD17B11, SPINK2, GLRX5, THNSL1, PPP1R3C

Column: Table_2.xlsx-cancer-IFI27
Caption: exhibiting the opposite in the other group. In the heatmap ( Figure 1A and **Table S2**)  Click here for additional data file
Genes (9): NR1D1, NTF4, FLOT1, KIF22, LIMD1, SLC25A26, OR7E24, EPAS1, ALDOC

Column: Table_2.xlsx-cancer-IFIT1
Caption: exhibiting the opposite in the other group. In the heatmap ( Figure 1A and **Table S2**)  Click here for additional data file
Genes (8): BCO2, C8orf58, CORO2B, RGS2, ECE2, AK4, EGLN3, PHF1

Column: Table_2.xlsx-cancer-DDX58
Caption: exhibiting the opposite in the other group. In the heatmap ( Figure 1A and **Table S2**)  Click here for additional data file
Genes (8): MYO1A, BST2, TSPAN8, SNAP23, TNNC2, S100A9, TGFBRAP1, IL1R1

Column: Table_2.xlsx-cancer-MSMB
Caption: exhibiting the opposite in the other group. In the heatmap ( Figure 1A and **Table S2**)  Click here for additional data file
Genes (9): UTP14A, VSIG2, INHBB, DLX5, FGD2, TEX101, RELB, SLC2A10, PCYT2

Column: Table_2.xlsx-cancer-ARHGAP29
Caption: exhibiting the opposite in the other group. In the heatmap ( Figure 1A and **Table S2**)  Click here for additional data file
Genes (9): DUSP8, CLCA4, RPN2, KRT81, DGAT2, PNO1, ZBTB39, KLF2, GPX2

Column: Table_2.xlsx-cancer-CLIC3
Caption: exhibiting the opposite in the other group. In the heatmap ( Figure 1A and **Table S2**)  Click here for additional data file
Genes (9): IL32, ZBED2, NMRK1, PIGW, CBLL2, OLFML3, RRP12, RRM2, SGPP1

Column: Table_2.xlsx-cancer-MYC
Caption: exhibiting the opposite in the other group. In the heatmap ( Figure 1A and **Table S2**)  Click here for additional data file
Genes (9): PLK5, VTCN1, TECTB, FGFBP1, HTR2A, RRM2, PRKACG, IL4R, PALD1

Column: Table_2.xlsx-cancer-SLC26A2
Caption: exhibiting the opposite in the other group. In the heatmap ( Figure 1A and **Table S2**)  Click here for additional data file
Genes (9): CCDC78, SPRR1A, FGF13, TNS2, CPNE2, RGCC, EMILIN1, SETBP1, IQCF1

Column: Table_2.xlsx-cancer-PMAIP1
Caption: exhibiting the opposite in the other group. In the heatmap ( Figure 1A and **Table S2**)  Click here for additional data file
Genes (9): NRP1, PPP1R14A, BICRA, RCC1L, PAFAH2, AGPAT3, ATP6V0A4, NOC2L, PLA2G4C

Column: Table_2.xlsx-cancer-IFIH1
Caption: exhibiting the opposite in the other group. In the heatmap ( Figure 1A and **Table S2**)  Click here for additional data file
Genes (9): FAM167A, METTL27, ITGB4, STEAP1, DHCR24, MICAL1, MICU1, DUSP6, MYLIP

Column: Table_2.xlsx-cancer-GULP1
Caption: exhibiting the opposite in the other group. In the heatmap ( Figure 1A and **Table S2**)  Click here for additional data file
Genes (9): SDC4, CPE, TWNK, ZNHIT6, ALDH4A1, DKK1, CCDC87, FDPS, OSBP2

Column: Table_2.xlsx-cancer-TFPI2
Caption: exhibiting the opposite in the other group. In the heatmap ( Figure 1A and **Table S2**)  Click here for additional data file
Genes (9): KRT7, NFXL1, ETFB, PLD6, UAP1, LGALS3, MEGF6, NRAS, PDIK1L

Column: Table_2.xlsx-cancer-GFRA1
Caption: exhibiting the opposite in the other group. In the heatmap ( Figure 1A and **Table S2**)  Click here for additional data file
Genes (9): TIMP3, DDIT3, JCAD, CHKA, CXCR4, GAS2L2, OAS2, KCNK12, BCL10

Column: Table_2.xlsx-cancer-RHOBTB3
Caption: exhibiting the opposite in the other group. In the heatmap ( Figure 1A and **Table S2**)  Click here for additional data file
Genes (9): LONRF2, POLR1G, IRF9, NBEAL1, PHKA1, BCL3, SHISA4, UBXN2A, HMGCS1

Column: Table_2.xlsx-cancer-GPER1
Caption: exhibiting the opposite in the other group. In the heatmap ( Figure 1A and **Table S2**)  Click here for additional data file
Genes (9): HLA-DMA, MSN, JPH1, GABBR2, SPTLC2, TLR2, TSPAN4, SLC6A5, DLG4

Column: Table_2.xlsx-cancer-ADAM9
Caption: exhibiting the opposite in the other group. In the heatmap ( Figure 1A and **Table S2**)  Click here for additional data file
Genes (8): XAGE2, KCNH3, CYP4B1, RIF1, PPFIA4, SMYD5, MGARP, SIGLEC1

Column: Table_2.xlsx-cancer-MYBL1
Caption: exhibiting the opposite in the other group. In the heatmap ( Figure 1A and **Table S2**)  Click here for additional data file
Genes (9): SLC12A2, RNF227, TNIP2, CCDC8, MT1X, KCNN4, ZNF215, MN1, LTV1

Column: Table_2.xlsx-cancer-BCL2
Caption: exhibiting the opposite in the other group. In the heatmap ( Figure 1A and **Table S2**)  Click here for additional data file
Genes (8): UGT2B4, KICS2, PDE4B, ZNF205, CSE1L, CAMK4, GALNT12, LYPD8

Column: Table_2.xlsx-cancer-DDX60
Caption: exhibiting the opposite in the other group. In the heatmap ( Figure 1A and **Table S2**)  Click here for additional data file
Genes (9): MOCS2, SPTB, EXOSC5, THY1, CDC20, RPGR, PABIR3, SERHL2, IRS2

Column: Table_2.xlsx-cancer-CCN5
Caption: exhibiting the opposite in the other group. In the heatmap ( Figure 1A and **Table S2**)  Click here for additional data file
Genes (8): CDIPT, PSMB8, VSNL1, TMEM259, NGFR, AKR1B10, DHCR7, SERPINB1

Column: Table_2.xlsx-cancer-TM4SF1
Caption: exhibiting the opposite in the other group. In the heatmap ( Figure 1A and **Table S2**)  Click here for additional data file
Genes (8): NFIL3, GUCY1A1, PREP, FICD, DDX21, RFPL1, RPP40, CDK14

Column: Table_2.xlsx-cancer-KCTD3
Caption: exhibiting the opposite in the other group. In the heatmap ( Figure 1A and **Table S2**)  Click here for additional data file
Genes (9): KRT15, SPOCD1, CCDC57, DOCK11, GPD1L, MYO7B, PTPRE, DENND10, PLK4

Column: Table_2.xlsx-cancer-HERC6
Caption: exhibiting the opposite in the other group. In the heatmap ( Figure 1A and **Table S2**)  Click here for additional data file
Genes (9): OR2A7, IFIT2, LTB, PIM2, ENO2, ZNF117, PDLIM3, TAS2R7, LLGL1

Column: Table_2.xlsx-cancer-IGF1R
Caption: exhibiting the opposite in the other group. In the heatmap ( Figure 1A and **Table S2**)  Click here for additional data file
Genes (9): SMARCD3, SLC2A1, AKR1B10, PLAT, EEF1AKMT1, GTPBP3, GPR50, PPIG, CADPS2

Column: Table_2.xlsx-cancer-ZNF107
Caption: exhibiting the opposite in the other group. In the heatmap ( Figure 1A and **Table S2**)  Click here for additional data file
Genes (9): XDH, DRAM2, STIP1, PBX4, GUCY2D, APOBEC2, SLC19A1, PTPN14, IPO5

Column: Table_2.xlsx-cancer-MGP
Caption: exhibiting the opposite in the other group. In the heatmap ( Figure 1A and **Table S2**)  Click here for additional data file
Genes (8): COQ8A, RFTN1, ABHD3, CHCHD3, PDE4B, NRP1, NFKB2, ABCA2

Column: Table_2.xlsx-cancer-ITPRID2
Caption: exhibiting the opposite in the other group. In the heatmap ( Figure 1A and **Table S2**)  Click here for additional data file
Genes (9): CRLF1, PPAN, SYNE3, PTPRE, CCT6B, PES1, YWHAZ, ITGBL1, RHBDD3

Column: Table_2.xlsx-cancer-INPP5F
Caption: exhibiting the opposite in the other group. In the heatmap ( Figure 1A and **Table S2**)  Click here for additional data file
Genes (9): PC, WFDC1, SAMSN1, PGAP1, IRF5, NDUFAF4, SLC17A7, S100A14, CXCL8

Column: Table_2.xlsx-cancer-CAV1
Caption: exhibiting the opposite in the other group. In the heatmap ( Figure 1A and **Table S2**)  Click here for additional data file
Genes (9): P3H4, RAB40C, GSDMA, SLC9A1, KIF23, APOBEC3G, CLMB, ZNF213, PTMS

Column: Table_2.xlsx-cancer-IRS1
Caption: exhibiting the opposite in the other group. In the heatmap ( Figure 1A and **Table S2**)  Click here for additional data file
Genes (9): COLQ, GRHL1, TWF1, PLEKHB1, COX8A, HEY1, HSD17B1, SQLE, PRR7

Column: Table_2.xlsx-cancer-CHD1
Caption: exhibiting the opposite in the other group. In the heatmap ( Figure 1A and **Table S2**)  Click here for additional data file
Genes (9): DUSP1, SAT1, IL6, VPS9D1, PTPMT1, PPP6R2, GUCY2C, DUOXA1, PCDH8

Column: Table_2.xlsx-cancer-JAK2
Caption: exhibiting the opposite in the other group. In the heatmap ( Figure 1A and **Table S2**)  Click here for additional data file
Genes (9): TRMU, NGFR, UPK3B, STEEP1, CSDC2, PLA2G4A, MTHFD1, DBH, CACNB4

Column: Table_2.xlsx-cancer-TCN1
Caption: exhibiting the opposite in the other group. In the heatmap ( Figure 1A and **Table S2**)  Click here for additional data file
Genes (9): TMEM97, IDH3A, KCNC1, ADGRF1, SMC4, MYO1B, SHLD2, TPK1, UBE2L6

Column: Table_2.xlsx-cancer-HAUS3
Caption: exhibiting the opposite in the other group. In the heatmap ( Figure 1A and **Table S2**)  Click here for additional data file
Genes (8): SNX7, ISL1, ST6GALNAC2, C6orf58, C1orf159, ENPP2, STEAP1, AMD1

Column: Table_2.xlsx-cancer-AGL
Caption: exhibiting the opposite in the other group. In the heatmap ( Figure 1A and **Table S2**)  Click here for additional data file
Genes (7): CIRBP, PRSS33, MS4A7, MPHOSPH10, SULT1B1, ASPH, TNFSF12

Column: Table_2.xlsx-cancer-ZNF43
Caption: exhibiting the opposite in the other group. In the heatmap ( Figure 1A and **Table S2**)  Click here for additional data file
Genes (7): ADAM9, ITGB6, IFI35, FUT5, MGAT5, KRT5, ATXN7L3

Column: Table_2.xlsx-cancer-ATF1
Caption: exhibiting the opposite in the other group. In the heatmap ( Figure 1A and **Table S2**)  Click here for additional data file
Genes (7): TGM2, EEF1E1, LCAT, PCDH7, NCF4, TOP1MT, MAOA

Column: Table_2.xlsx-cancer-EIF2S3
Caption: exhibiting the opposite in the other group. In the heatmap ( Figure 1A and **Table S2**)  Click here for additional data file
Genes (7): YES1, HIVEP3, TAF5, MMP3, BACE2, CLPX, HTT

Column: Table_2.xlsx-cancer-HSPA4L
Caption: exhibiting the opposite in the other group. In the heatmap ( Figure 1A and **Table S2**)  Click here for additional data file
Genes (7): ADHFE1, TLL2, HMMR, SLC25A22, UBE2C, NPC2, CXCL1

Column: Table_2.xlsx-cancer-ASS1
Caption: exhibiting the opposite in the other group. In the heatmap ( Figure 1A and **Table S2**)  Click here for additional data file
Genes (7): TBC1D17, SANBR, TSSC4, ZNF518B, CLIP3, TNFRSF21, ANGPT2

Column: Table_2.xlsx-cancer-MTCL1
Caption: exhibiting the opposite in the other group. In the heatmap ( Figure 1A and **Table S2**)  Click here for additional data file
Genes (7): PDK2, KIAA0930, AQP8, ETV5, FAM216A, PDK1, AOC3

Column: Table_2.xlsx-cancer-MATN2
Caption: exhibiting the opposite in the other group. In the heatmap ( Figure 1A and **Table S2**)  Click here for additional data file
Genes (7): SLC6A15, MMP14, PODN, UBA7, ALDOC, TG, HTRA1

Column: Table_2.xlsx-cancer-POLI
Caption: exhibiting the opposite in the other group. In the heatmap ( Figure 1A and **Table S2**)  Click here for additional data file
Genes (7): DTX2, CABP1, KCNE3, PCOLCE2, SPNS3, TMPO, SCCPDH

Column: Table_2.xlsx-cancer-KANK1
Caption: exhibiting the opposite in the other group. In the heatmap ( Figure 1A and **Table S2**)  Click here for additional data file
Genes (7): SPAG4, POLR1E, TP53I11, APOOL, ID2, DUSP18, RP2

Column: Table_2.xlsx-cancer-ACTR6
Caption: exhibiting the opposite in the other group. In the heatmap ( Figure 1A and **Table S2**)  Click here for additional data file
Genes (7): BCAM, TOP6BL, TRAF1, CHCHD10, ROM1, TESC, MOXD1

Column: Table_2.xlsx-cancer-RPAP3
Caption: exhibiting the opposite in the other group. In the heatmap ( Figure 1A and **Table S2**)  Click here for additional data file
Genes (6): ITIH5, MAP3K6, DNAJC4, NKAIN1, CEP170, SLC27A2

Column: Table_2.xlsx-cancer-MYB
Caption: exhibiting the opposite in the other group. In the heatmap ( Figure 1A and **Table S2**)  Click here for additional data file
Genes (6): SCAF11, SULT1E1, METTL1, TXNIP, RCOR2, PCDH1

Column: Table_2.xlsx-cancer-PTBP2
Caption: exhibiting the opposite in the other group. In the heatmap ( Figure 1A and **Table S2**)  Click here for additional data file
Genes (7): KATNIP, ST8SIA4, REC8, LIPG, SLIT3, NUDT21, TMEFF2

Column: Table_2.xlsx-cancer-DNAJB14
Caption: exhibiting the opposite in the other group. In the heatmap ( Figure 1A and **Table S2**)  Click here for additional data file
Genes (7): GRID1, SOX9, SEMA5A, BUB1B, C9, FAH, GLS2

Column: Table_2.xlsx-cancer-CALB2
Caption: exhibiting the opposite in the other group. In the heatmap ( Figure 1A and **Table S2**)  Click here for additional data file
Genes (7): SAC3D1, PDE10A, BACH2, KMO, NYNRIN, PER2, PAPOLA

Column: Table_2.xlsx-cancer-EMC2
Caption: exhibiting the opposite in the other group. In the heatmap ( Figure 1A and **Table S2**)  Click here for additional data file
Genes (6): SH3BGR, COMTD1, CLMN, SLC22A2, PMM2, MKLN1

Column: Table_2.xlsx-cancer-NRCAM
Caption: exhibiting the opposite in the other group. In the heatmap ( Figure 1A and **Table S2**)  Click here for additional data file
Genes (7): ELF5, SPTBN2, RECQL, NCF2, HS6ST2, JOSD1, TMEM186

Column: Table_2.xlsx-cancer-AMIGO2
Caption: exhibiting the opposite in the other group. In the heatmap ( Figure 1A and **Table S2**)  Click here for additional data file
Genes (7): MIA, TREM2, LDHC, DOCK10, DHX29, TUBA1A, DENND2D

Column: Table_2.xlsx-cancer-ZNF267
Caption: exhibiting the opposite in the other group. In the heatmap ( Figure 1A and **Table S2**)  Click here for additional data file
Genes (7): SLC4A7, CXCL3, UPK1A, SERPIND1, SHC2, TMEM97, FARSB

Column: Table_2.xlsx-cancer-IFIT5
Caption: exhibiting the opposite in the other group. In the heatmap ( Figure 1A and **Table S2**)  Click here for additional data file
Genes (7): FOS, AQP5, COL11A2, LAMB2, IL27RA, EREG, UGP2

Column: Table_2.xlsx-cancer-LTN1
Caption: exhibiting the opposite in the other group. In the heatmap ( Figure 1A and **Table S2**)  Click here for additional data file
Genes (7): SLC12A2, SACS, FANK1, PYY, B9D2, CFAP70, SEPTIN9

Column: Table_2.xlsx-cancer-MAP4K3
Caption: exhibiting the opposite in the other group. In the heatmap ( Figure 1A and **Table S2**)  Click here for additional data file
Genes (6): H1-10, B3GALT4, HOXC4, CPA1, CDH17, ZNF593

Column: Table_2.xlsx-cancer-MTERF3
Caption: exhibiting the opposite in the other group. In the heatmap ( Figure 1A and **Table S2**)  Click here for additional data file
Genes (6): ZNF76, IGLL1, RFTN1, TDRD10, CACNA2D1, MFAP2

Column: Table_2.xlsx-cancer-RIF1
Caption: exhibiting the opposite in the other group. In the heatmap ( Figure 1A and **Table S2**)  Click here for additional data file
Genes (7): BAK1, SLC25A15, PRDM4, TNFAIP2, CYP26A1, TCL1A, S100P

Column: Table_2.xlsx-cancer-SSB
Caption: exhibiting the opposite in the other group. In the heatmap ( Figure 1A and **Table S2**)  Click here for additional data file
Genes (7): DNASE2, AHSA1, UHRF1, CRYGD, CPA3, FADS2, PJA2

Column: Table_2.xlsx-cancer-HIRA
Caption: exhibiting the opposite in the other group. In the heatmap ( Figure 1A and **Table S2**)  Click here for additional data file
Genes (7): ZNF467, DIS3L, ARTN, P2RX4, USP13, DEPP1, HELLS

Column: Table_2.xlsx-cancer-RPRD1A
Caption: exhibiting the opposite in the other group. In the heatmap ( Figure 1A and **Table S2**)  Click here for additional data file
Genes (7): RASD1, LY6E, PARM1, VAMP1, PRKCA, VRK1, MRTO4

Column: Table_2.xlsx-cancer-WDR43
Caption: exhibiting the opposite in the other group. In the heatmap ( Figure 1A and **Table S2**)  Click here for additional data file
Genes (7): RD3, PTPRJ, POLR2M, C1orf54, PACS1, LHX6, DLGAP5

Column: Table_2.xlsx-cancer-LIN7C
Caption: exhibiting the opposite in the other group. In the heatmap ( Figure 1A and **Table S2**)  Click here for additional data file
Genes (6): OVOL1, MRTFB, ATIC, NLE1, MIA3, EXOSC1

Column: Table_2.xlsx-cancer-TTK
Caption: exhibiting the opposite in the other group. In the heatmap ( Figure 1A and **Table S2**)  Click here for additional data file
Genes (7): CRYGC, RDH11, PYGL, PLK1, TNNT1, TGIF2, EEF1E1

Column: Table_2.xlsx-cancer-ARMCX1
Caption: exhibiting the opposite in the other group. In the heatmap ( Figure 1A and **Table S2**)  Click here for additional data file
Genes (7): OSTF1, ENTREP1, HSPE1, FMO5, SRGAP2C, IL17D, PDGFA

Column: Table_2.xlsx-cancer-RNF138
Caption: exhibiting the opposite in the other group. In the heatmap ( Figure 1A and **Table S2**)  Click here for additional data file
Genes (7): TCEA2, MUC1, ABCC4, RFTN2, CCL23, H2BC14, NR6A1

Column: Table_2.xlsx-cancer-CETN3
Caption: exhibiting the opposite in the other group. In the heatmap ( Figure 1A and **Table S2**)  Click here for additional data file
Genes (7): USP18, OSMR, NUP155, OPTN, GUCY1B1, CD1D, NOC4L

Column: Table_2.xlsx-cancer-SMAD7
Caption: exhibiting the opposite in the other group. In the heatmap ( Figure 1A and **Table S2**)  Click here for additional data file
Genes (7): MMRN1, MCM5, TP53INP1, ZNF667, ARNT2, TCF3, NAT8

Column: Table_2.xlsx-cancer-RMC1
Caption: exhibiting the opposite in the other group. In the heatmap ( Figure 1A and **Table S2**)  Click here for additional data file
Genes (7): MSX2, ARL4C, CTNNAL1, IFITM1, CD320, MGAT4A, NID2

Column: Table_2.xlsx-cancer-KRR1
Caption: exhibiting the opposite in the other group. In the heatmap ( Figure 1A and **Table S2**)  Click here for additional data file
Genes (6): PNRC1, SERPINB5, DNAJC13, MYC, CD19, UTP15

Column: Table_2.xlsx-cancer-DTL
Caption: exhibiting the opposite in the other group. In the heatmap ( Figure 1A and **Table S2**)  Click here for additional data file
Genes (7): MAPK6, FBXO27, PUS7, TM7SF2, TMEM53, EPHX1, PHIP

Column: Table_2.xlsx-cancer-ABLIM1
Caption: exhibiting the opposite in the other group. In the heatmap ( Figure 1A and **Table S2**)  Click here for additional data file
Genes (7): MIGA2, NDC80, GGACT, LIMCH1, RFNG, EDRF1, MMP16

Column: Table_2.xlsx-cancer-BMERB1
Caption: exhibiting the opposite in the other group. In the heatmap ( Figure 1A and **Table S2**)  Click here for additional data file
Genes (6): ANGPTL4, IRAK2, MAK, PHC1, GPR4, UNG

Column: Table_2.xlsx-cancer-XK
Caption: exhibiting the opposite in the other group. In the heatmap ( Figure 1A and **Table S2**)  Click here for additional data file
Genes (6): PAPSS2, TKTL1, KCNK4, DCTPP1, KAT6B, B4GALT5
